Paper: PMC6969970
Source: Rummagene, which extracts columns of genes from supplementary tables. Genes are given as human symbols even where the study used another organism, and not in the table's order.

Column: 12929_2020_620_MOESM1_ESM.docx-1-Target_genes
Caption: designed based on the miRbase database and gene specific human primers against EZH2, DNMT3A, ABCA**1**  Additional file 1: Table S1. Primers for microRNA genes for qRT-PCR analysis. Table S2. Primers for microRNA target genes for qRT-PCR analysis. Table S3. AST, ALT and HCT of patients from admission to discharge. Table S4. Relative expression of microRNA at admission. Table S5. Relative expression of putative target genes of microRNA at admission
Genes (5): DNMT3A NRIP1 EZH2 GAPDH ABCA1
